Paper: PMC11145530
Source: Rummagene, which extracts columns of genes from supplementary tables. Genes are given as human symbols even where the study used another organism, and not in the table's order.

Column: mmc3.xlsx-Sheet1-Gene_name
Genes (36): ARNT, B3GNT2, CNTN4, CNTN6, COMMD1, CRBN, CSRP2, CTSK, CTSS, DDX1, DLEU7, EHBP1, FAM217B, IL5RA, LRATD1, MINDY1, NBAS, OSBPL8, PHACTR1, PI4KB, PREX1, PRUNE1, RFX5, RHBDL1, RNASEH2B, SETDB1, SEZ6L, STUB1, TAGLN2, TFIP11, THBS2, TMEM17, TPST2, TRNT1, WDR24, ZDHHC17

Column: mmc4.xlsx-Sheet1-Gene_name
Genes (130): ABCA12, ABCB9, ABCD4, ABHD5, AGAP1, AGBL1, ALG12, ANAPC7, ANKRD10, ANO10, APOA1, APOA4, APOA5, APRT, AREL1, ARHGEF10L, ARHGEF7, ARL6IP4, ARPC3, ASB18, ASNSD1, ATIC, ATP2A2, B3GNT2, B4GALT2, BACE1, BARD1, BRD1, BSPRY, BUD13, CAPZA1, CASP9, CDT1, CHEK1, CNTNAP2, COMMD1, CRELD2, CTTNBP2NL, DCPS, DENR, DRC11, DSTYK, EFHD2, EGFL6, EHBP1, EI24, ELMO1, ERBB4, ERI3, ESAM, FCF1, FKBP15, FN1, GADL1, GPN3, HEPACAM, HIBCH, HIP1R, HTR5A, HYLS1, IGSF21, INSIG1, KLHDC8A, LAD1, LTBP2, MFSD6, MICOS10, MOGAT1, MRPL41, MSANTD2, MSTN, NALF1, NCOA1, NEMP2, NMNAT3, NPBWR1, NRGN, OGFOD2, OPRK1, ORMDL1, OSGEPL1, OTUD3, PADI2, PAFAH1B2, PAG1, PANX3, PAXIP1, PCSK7, PITPNM2, PKNOX2, PKP1, PMS1, PRPF4, PUS3, RB1CC1, RCC2, RHOC, RNF166, RNF169, RNF186, RNF214, SIDT2, SIK3, SLC31A1, SLC37A2, SNRK, SPCS2, STX16, SYNDIG1L, TAGLN, TCAIM, TGFBR2, TIRAP, TMCO4, TMEM17, TMEM51, TNNI1, TNNT2, TOPAZ1, UBXN10, VPS37B, VRTN, VSX2, VWC2L, WDR31, WNT2B, ZBED4, ZNF395, ZNF704, ZPR1
